Paper: PMC9086407
Source: Rummagene, which extracts columns of genes from supplementary tables. Genes are given as human symbols even where the study used another organism, and not in the table's order.

Column: Table_1.DOCX-2-mRNA
Caption: and five healthy controls (27). The basic information of these datasets is provided in **Supplementary Table 1**  Click here for additional data file
Genes (40): ACTBL2, AKAP5, ARHGEF33, ARPIN, AVPR1B, B3GNT7, BIRC7, BNC2, C22orf31, CCL20, CD300A, CFAP74, CKLF, CPEB1, DLEU7, FAM169A, FAM47A, FTMT, HOXA3, IL1A, KIF17, KRT33B, NELFA, NEURL1B, NMNAT2, NOG, NUPR1, OPN4, OR4C3, PAK2, PDGFD, PYDC2, RBPJL, SAXO1, SH2D4A, SHANK1, SLC19A3, SMURF1, TRPM5, XKR7
